Source: Rummagene, which extracts columns of genes from supplementary tables. Genes are given as human symbols even where the study used another organism, and not in the table's order.

Genes (9): TP53 APC KRAS BRAF MSH2 MSH6 PIK3CA FBXW7 MLH1
Column: 12014_2022_Article_9364.nxml--Gene
Caption: versus LGCA tissues, and HGCA-derived cell lines versus LGCA-derived cell lines (Table 2). Overall, **3**  Selected proteins with differential expression identified in the CA tissues and/or CA tissue-derived primary cell linesTissuesLG/NCACE2ACSL4ANK2AMER3CD44CIRH1A (UTP4)CNN1EXOSC1EXOSC6FN1GCLMHMOX1MSH6S100A8S100A9SDCBPSFRP4SMC2TFRC

Genes (18): EXOSC1 SFRP4 SDCBP CNN1 AMER3 ACSL4 SMC2 FN1 TFRC ANK2 GCLM EXOSC6 S100A8 CD44 MSH6 S100A9 HMOX1 ACE2
Column: 12014_2022_Article_9364.nxml--Gene_symbol

Paper: PMC9287856
